Paper: PMC7320927
Gene lists read by software from the paper's tables and supplementary files (Rummagene). Names were converted to human gene symbols, whatever the organism studied; row order is not kept.

Column: 10565_2019_Article_9494.nxml--Gene_symbol
Caption: of processed heterogeneous tumour tissues enabled the identification of 33 ‘missing proteins’ across the **1**  Total list of ‘missing proteins’ identified in this study. The first nine proteins were identified with at least 2 peptides with ≥ 9 amino acidsBTBD19ANO4ZFP41TMEM204TEX13CHSP90AB3PHSP90AA4PSNX29P2EP400P1ALG10SLC35E3CNIH3TSPAN11GNGT2RASA4ADRA2CGPR17CCDC30GPR141NUDT13EFCAB13GPR34PCDHA13IGKV6D-21IGKV2D-30NACA4PHSP90B2PCEP170P1POTEKPANKRD20A12PPIPSLREXO1L1PDHRS4L1
Genes (19): ADRA2C, ALG10, ANO4, BTBD19, CCDC30, CNIH3, EFCAB13, GNGT2, GPR141, GPR17, GPR34, NUDT13, PCDHA13, RASA4, SLC35E3, TEX13C, TMEM204, TSPAN11, ZFP41
